Paper: PMC3670269
Gene lists read by software from the paper's tables and supplementary files (Rummagene). Names were converted to human gene symbols, whatever the organism studied; row order is not kept.

Column: jkst-2-e23060.nxml--Molecule
Caption: proteins, providing a network by which cytokines could presumably activate transcription and program function (**Table 1**)  Table 1. Known STATs and their activatorsSTAT1STAT2STAT3STAT4STAT5a/5bSTAT6
Genes (5): STAT1, STAT2, STAT3, STAT4, STAT6
